Paper: PMC12611787 (part 12 of 14)
Source: Rummagene, which extracts columns of genes from supplementary tables. Genes are given as human symbols even where the study used another organism, and not in the table's order.

Column: 41587_2024_2512_MOESM6_ESM.xlsx-B2_signaling-external_gene_name
Genes (1278): ABCC1, ABCC4, ABL1, ABL2, ACACA, ACACB, ACER1, ACER2, ACOX1, ACOX3, ACTG1, ACVR1, ACVR1B, ACVR1C, ACVR2A, ACVR2B, ADAM17, ADCY10, ADCY2, ADCY3, ADCY4, ADCY5, ADCY6, ADCY7, ADCY9, ADCYAP1R1, ADIPOQ, ADIPOR1, ADIPOR2, ADORA1, ADORA2A, ADORA2B, ADRA1A, ADRA1B, ADRA1D, ADRA2A, ADRA2B, ADRA2C, ADRB1, ADRB2, ADRB3, AFP, AGAP2, AGTR1, AKT1S1, AKT2, AKT3, ALDOA, AMHR2, ANGPT1, ANGPT2, ANGPT4, APBB1IP, APC, APC2, APH1A, APH1B, ARAF, ARAP3, AREG, ARF6, ASAH1, ASAH2, ATG12, ATP1A1, ATP1A2, ATP1A3, ATP1A4, ATP1B1, ATP1B2, ATP1B3, ATP1B4, ATP2A1, ATP2A2, ATP2A3, ATP2B1, ATP2B2, ATP2B3, ATP2B4, AVPR1A, AVPR1B, AXIN1, AXIN2, BAD, BAG4, BAMBI, BAX, BBC3, BCAR1, BCL2, BCL2A1, BCL2L1, BCL2L11, BDKRB1, BDKRB2, BDNF, BID, BIRC3, BIRC5, BLNK, BMP4, BMP5, BMP6, BMP8A, BMP8B, BMPR1B, BMPR2, BNIP3, BPNT2, BRAF, BRAP, BTC, CAB39, CAB39L, CACNA1A, CACNA1B, CACNA1C, CACNA1D, CACNA1E, CACNA1F, CACNA1G, CACNA1H, CACNA1I, CACNA1S, CACNA2D1, CACNA2D2, CACNA2D3, CACNA2D4, CACNB1, CACNB2, CACNB3, CACNB4, CACNG1, CACNG2, CACNG3, CACNG4, CACNG5, CACNG6, CACNG7, CACNG8, CACYBP, CALM1, CALM2, CALM3, CALML3, CALML5, CALML6, CAMK2B, CAMK2D, CAMK2G, CAMKK1, CAMKK2, CASP10, CASP3, CASP7, CASP8, CASP9, CBLB, CBLC, CCKAR, CCKBR, CCL13, CCL19, CCL2, CCL20, CCL21, CCL4, CCL4L2, CCL7, CCN2, CCNA1, CCNA2, CCNB2, CCNB3, CCND2, CCND3, CCNE2, CCNG2, CD14, CD19, CD38, CDC25B, CDC37, CDC42, CDH1, CDIPT, CDK4, CDK6, CDKN1B, CDS1, CDS2, CER1, CERS1, CFTR, CHAD, CHRD, CHRFAM7A, CHRM1, CHRM2, CHRM3, CHRM5, CHRNA7, CLCF1, CNGA1, CNGA2, CNGA3, CNGA4, CNGB1, CNGB3, CNR1, CNTF, CNTFR, COL11A1, COL11A2, COL1A1, COL1A2, COL24A1, COL27A1, COL2A1, COL3A1, COL4A1, COL4A2, COL4A3, COL4A4, COL4A5, COL4A6, COL5A1, COL5A2, COL5A3, COL6A1, COL6A2, COL6A3, COL6A5, COL6A6, COMP, CPT1A, CPT1B, CPT1C, CRB1, CRB2, CRK, CRKL, CRLF2, CSF1, CSF1R, CSF2, CSF2RB, CSF3R, CSH1, CSH2, CSNK1A1, CSNK1A1L, CSNK1D, CSNK1E, CSNK1G1, CSNK1G2, CSNK1G3, CSNK2A2, CTF1, CTNNA1, CTNNA2, CTNNA3, CTNND1, CTSD, CUL1, CUL2, CXCL1, CXCL10, CXCL12, CXCL2, CXCL3, CXCL5, CXCL8, CYBB, CYSLTR1, CYSLTR2, DAAM1, DAAM2, DCN, DDIT4, DEGS1, DEGS2, DGKA, DGKB, DGKD, DGKE, DGKG, DGKH, DGKI, DGKK, DGKZ, DHH, DKK1, DKK2, DKK4, DLG1, DLG2, DLG3, DLG4, DLL1, DLL3, DLL4, DNM1L, DOCK4, DRD1, DRD2, DRD5, DTX3, DTX4, DUSP1, DUSP10, DUSP16, DUSP2, DUSP3, DUSP4, DUSP5, DUSP6, DUSP7, DUSP8, DUSP9, DVL3, EDNRA, EDNRB, EEF2, EEF2K, EFNA1, EFNA2, EFNA3, EFNA4, EFNA5, EGF, EGFR, EGLN3, EIF4B, EIF4E, EIF4E1B, EIF4E2, EIF4EBP1, ELAVL1, ELOB, ELOC, ENO2, ENO3, EPHA2, EPO, EPOR, ERBB2, ERBB3, ERBB4, EREG, EXOC2, F2R, F2RL3, FADD, FARP2, FAS, FASLG, FASN, FBP1, FBP2, FBXO25, FBXO32, FBXW11, FCER1A, FCER1G, FFAR2, FGF1, FGF10, FGF11, FGF12, FGF13, FGF14, FGF16, FGF17, FGF18, FGF19, FGF20, FGF21, FGF22, FGF23, FGF3, FGF4, FGF5, FGF6, FGF7, FGF8, FGF9, FGFR1, FGFR2, FGFR3, FGFR4, FLNB, FLNC, FLT1, FLT4, FPR1, FRAT1, FRAT2, FRMD1, FRMD6, FSHB, FST, FXYD1, FXYD2, FYB1, FYN, FZD10, FZD3, FZD5, FZD7, FZD8, FZD9, G6PC1, G6PC2, G6PC3, GAB1, GAB2, GABARAP, GABARAPL1, GABARAPL2, GABBR1, GABBR2, GAPDH, GAS1, GDF5, GDF6, GDF7, GH1, GH2, GHR, GHRL, GHSR, GIPR, GLP1R, GNA11, GNA12, GNA13, GNA14, GNA15, GNAI1, GNAI2, GNAI3, GNAL, GNAO1, GNAQ, GNAS, GNB1, GNB2, GNB3, GNB4, GNB5, GNG10, GNG11, GNG12, GNG13, GNG2, GNG3, GNG4, GNG5, GNG7, GNG8, GNGT1, GNGT2, GPC4, GPR119, GRB2, GRIA1, GRIA2, GRIA3, GRIA4, GRIN1, GRIN2A, GRIN2B, GRIN2C, GRIN2D, GRIN3A, GRIN3B, GRM1, GRM5, GRPR, GSK3B, GUCY1A1, GUCY1A2, GUCY1B1, GYS1, GYS2, HBEGF, HCAR1, HCAR2, HCAR3, HCN2, HCN4, HGF, HHIP, HK1, HK2, HK3, HKDC1, HMGCR, HOMER1, HOMER2, HOMER3, HRAS, HRH1, HRH2, HSP90AA1, HSP90AB1, HSP90B1, HSPA1A, HSPA1B, HSPA1L, HSPA2, HSPA6, HSPA8, HSPB1, HTR1A, HTR1B, HTR1D, HTR1E, HTR1F, HTR2A, HTR2B, HTR2C, HTR4, HTR6, HTR7, IBSP, IFNA1, IFNA10, IFNA13, IFNA14, IFNA16, IFNA17, IFNA2, IFNA21, IFNA4, IFNA5, IFNA6, IFNA7, IFNA8, IFNAR1, IFNAR2, IFNB1, IFNE, IFNG, IFNGR1, IFNGR2, IFNK, IFNL1, IFNL2, IFNL3, IFNLR1, IFNW1, IGF1, IGF1R, IHH, IL10RA, IL10RB, IL11, IL11RA, IL12A, IL12B, IL12RB1, IL12RB2, IL13, IL13RA1, IL13RA2, IL15, IL15RA, IL19, IL1A, IL1R1, IL1R2, IL2, IL20, IL20RA, IL20RB, IL21, IL21R, IL22, IL22RA1, IL22RA2, IL23A, IL23R, IL24, IL26, IL2RA, IL2RB, IL2RG, IL3, IL3RA, IL4, IL4R, IL5RA, IL6R, IL6ST, IL7, IL7R, IL9, IL9R, IMPA1, IMPA2, INHBA, INHBB, INHBC, INHBE, INPP1, INPP4A, INPP4B, INPP5A, INPP5B, INPP5D, INPP5E, INPP5J, INPP5K, INPPL1, INSR, IP6K1, IP6K2, IP6K3, IPMK, IPPK, IRAG1, IRAK4, IRS1, IRS2, IRS4, ITGA1, ITGA10, ITGA11, ITGA2, ITGA2B, ITGA3, ITGA4, ITGA5, ITGA6, ITGA7, ITGA8, ITGA9, ITGAL, ITGAM, ITGAV, ITGB1, ITGB3, ITGB4, ITGB5, ITGB6, ITGB7, ITGB8, ITPK1, ITPKA, ITPKB, ITPKC, ITPR1, ITPR2, ITPR3, JAG1, JAG2, JAK1, JAK3, JMJD7-PLA2G4B, KCNJ8, KCNMA1, KCNMB1, KCNMB2, KCNMB3, KCNMB4, KCNU1, KDR, KITLG, KRIT1, KSR1, KSR2, LAMA1, LAMA2, LAMA3, LAMA4, LAMA5, LAMB1, LAMB2, LAMB3, LAMB4, LAMC1, LAMC2, LAMC3, LAMTOR3, LAT, LATS1, LATS2, LBP, LCK, LCP2, LDHA, LEFTY1, LEFTY2, LEP, LEPR, LFNG, LHCGR, LIFR, LIPE, LLGL1, LLGL2, LPAR1, LPAR2, LPAR3, LPAR4, LPAR6, LRP2, LRP5, LTA, LTB, LTB4R2, LTBP1, LTBR, LY96, LYN, MAGI1, MAGI2, MAGI3, MAP2K1, MAP2K2, MAP2K3, MAP2K4, MAP2K6, MAP2K7, MAP3K1, MAP3K11, MAP3K14, MAP3K2, MAP3K3, MAP3K4, MAP3K5, MAP3K6, MAP3K8, MAP4K1, MAP4K2, MAP4K3, MAP4K4, MAPK12, MAPK13, MAPK7, MAPK8IP2, MAPK8IP3, MAPKAPK2, MAPKAPK3, MAPKAPK5, MAPT, MC2R, MCL1, MET, MFNG, MKNK1, MKNK2, MLKL, MLST8, MLYCD, MMP3, MMP7, MMP9, MOB1A, MOB1B, MOS, MRAS, MS4A2, MTCP1, MTM1, MTMR1, MTMR14, MTMR2, MTMR3, MTMR4, MTMR6, MTMR7, MTMR8, MTOR, MYH7, MYL9, MYLK, MYLK2, MYLK3, MYLK4, NBL1, NCK1, NCK2, NCSTN, NF1, NF2, NGF, NGFR, NKD1, NKD2, NLK, NOG, NOS2, NOS3, NOTCH4, NOX1, NOX3, NPPA, NPPB, NPR1, NPR2, NPY, NPY1R, NRAS, NRG2, NRG3, NRG4, NSMAF, NTF3, NTF4, NTRK2, NTSR1, NUMB, NUMBL, OCRL, OR10A6, OR10G2, OR10X1, OR11H12, OR11H2, OR13A1, OR1D5, OR2S2, OR4C13, OR4C45, OR4D2, OR4E1, OR51B2, OR51G1, OR52B2, OR52E5, OR5AL1, OR5M1, OR5M11, OR6J1, OR6Q1, OR8G5, OR9A4, ORAI1, ORAI2, ORAI3, OSM, OSMR, OXTR, P2RX1, P2RX2, P2RX3, P2RX4, P2RX5, P2RX6, P2RX7, P2RY1, PAK1, PAK3, PAK4, PAK5, PAK6, PALS1, PARD3, PARD6A, PARD6B, PARD6G, PATJ, PCK1, PCK2, PDE1A, PDE1B, PDE1C, PDE2A, PDE3A, PDE3B, PDE4A, PDE4B, PDE4C, PDE4D, PDE5A, PDGFA, PDGFB, PDGFC, PDGFD, PDGFRA, PDGFRB, PDHA1, PDHA2, PDHB, PDK1, PDPK1, PFKFB1, PFKFB2, PFKFB3, PFKFB4, PFKL, PFKM, PFKP, PFN1, PFN2, PFN3, PFN4, PGAM5, PGF, PGK1, PHKA1, PHKA2, PHKB, PHKG1, PHKG2, PHLPP1, PHLPP2, PI4K2A, PI4K2B, PI4KA, PI4KB, PIK3AP1, PIK3C2A, PIK3C2B, PIK3C2G, PIK3C3, PIK3CA, PIK3CB, PIK3CD, PIK3CG, PIK3R1, PIK3R2, PIK3R3, PIK3R5, PIKFYVE, PIP4K2A, PIP4K2B, PIP4K2C, PIP4P1, PIP4P2, PIP5K1A, PIP5K1B, PIP5K1C, PKN2, PKN3, PLA1A, PLA2G12A, PLA2G12B, PLA2G2A, PLA2G2C, PLA2G2D, PLA2G2E, PLA2G2F, PLA2G3, PLA2G4A, PLA2G4C, PLA2G4D, PLA2G4E, PLA2G4F, PLA2G5, PLA2G6, PLAAT3, PLAU, PLCB1, PLCB2, PLCB3, PLCB4, PLCD1, PLCD3, PLCD4, PLCE1, PLCG1, PLCG2, PLCZ1, PLD1, PLD2, PLK1, PLK2, PLK3, PLK4, PLN, PORCN, PPIF, PPIP5K1, PPIP5K2, PPM1A, PPM1B, PPP1CA, PPP1CB, PPP1CC, PPP1R12A, PPP1R1B, PPP2CA, PPP2CB, PPP2R1A, PPP2R1B, PPP2R2A, PPP2R2B, PPP2R2C, PPP2R2D, PPP2R3A, PPP2R3B, PPP2R3C, PPP2R5A, PPP2R5C, PPP2R5D, PPP2R5E, PPP3CB, PPP3CC, PPP3R1, PPP3R2, PRICKLE1, PRICKLE2, PRKAB1, PRKAB2, PRKACA, PRKACB, PRKACG, PRKAG1, PRKAG2, PRKAG3, PRKCE, PRKCG, PRKD3, PRKG1, PRKG2, PRL, PRLR, PSEN1, PSEN2, PSENEN, PTAFR, PTCH2, PTCRA, PTGER1, PTGER2, PTGER3, PTGFR, PTGS2, PTK2, PTK2B, PTPN11, PTPN5, PTPN6, PTPN7, PTPRR, RAB10, RAB11B, RAB14, RAB23, RAB2A, RAB5A, RAB5B, RAB5C, RAB8A, RAC1, RAC2, RAC3, RALA, RALB, RALBP1, RALGDS, RAP1A, RAP1B, RAP1GAP, RAPGEF1, RAPGEF2, RAPGEF3, RAPGEF4, RAPGEF5, RAPGEF6, RASA1, RASA2, RASA3, RASA4, RASA4B, RASAL1, RASAL2, RASAL3, RASGRF1, RASGRF2, RASGRP1, RASGRP2, RASGRP3, RASGRP4, RASSF1, RASSF5, RASSF6, RFNG, RGL1, RGL2, RGS14, RGS2, RHEB, RHOA, RICTOR, RIN1, ROCK1, ROCK2, RPS6, RPS6KA1, RPS6KA2, RPS6KA6, RPS6KB1, RPS6KB2, RRAGA, RRAGB, RRAGC, RRAGD, RRAS, RRAS2, RYR1, RYR2, RYR3, S1PR1, S1PR2, S1PR3, S1PR4, S1PR5, SCD, SCD5, SCRIB, SELE, SFRP1, SFRP2, SGK2, SGK3, SGMS1, SGMS2, SGPL1, SGPP1, SGPP2, SH2D2A, SHC1, SHC2, SHC3, SHC4, SIPA1L1, SIPA1L2, SIPA1L3, SKAP1, SKP2, SLC25A31, SLC25A4, SLC25A5, SLC25A6, SLC2A1, SLC2A4, SLC8A1, SLC8A2, SLC8A3, SLC9A1, SMPD1, SMPD2, SMURF1, SMURF2, SOCS1, SOCS2, SOCS3, SOCS4, SOCS5, SOCS7, SOD2, SOS1, SOS2, SOST, SPHK2, SPP1, SPRED1, SPRED2, SPRED3, SPRY1, SPRY2, SPRY4, SPTLC1, SPTLC2, SPTLC3, SSTR1, SSTR2, SSTR5, STAM, STAM2, STIM1, STIM2, STK11, STMN1, STRADA, STRADB, SUCNR1, SYNGAP1, SYNJ1, SYNJ2, TACR1, TACR2, TACR3, TAOK1, TAOK2, TAOK3, TBC1D1, TBK1, TBL1Y, TBXA2R, TCL1A, TCL1B, TEK, TF, TFRC, TGFA, TGFB2, TGFB3, TGFBR1, TGFBR2, THBS1, THBS2, THBS3, THBS4, THEM4, THPO, TIAM1, TICAM2, TIMP1, TLN1, TLN2, TNC, TNFRSF13C, TNFRSF1A, TNFRSF1B, TNFSF10, TNFSF13B, TNFSF14, TNN, TNNC1, TNNC2, TNNI3, TNR, TNXB, TPTEP2-CSNK1E, TRHR, TRPC6, TSC1, TSC2, TSHR, TSLP, TYK2, ULK1, ULK2, ULK3, VANGL1, VANGL2, VASP, VAV1, VAV2, VAV3, VCAM1, VDAC1, VDAC2, VDAC3, VEGFB, VEGFC, VEGFD, VHL, VIPR2, VTN, VWF, WIF1, WNT10A, WNT11, WNT16, WNT2B, WNT3, WNT5B, WNT6, WNT7A, WNT7B, WNT8A, WNT8B, WNT9A, WNT9B, XIAP, YWHAB, YWHAE, YWHAG, YWHAH, YWHAZ, ZAP70

Column: 41587_2024_2512_MOESM6_ESM.xlsx-B3_RNAbind-ensembl_gene_id
Genes (1481): A1CF, AARS1, AARS2, ABCB7, ABCE1, ABCF1, ABCF2, ABHD12, ABITRAM, ACAA1, ACAD9, ACADL, ACADM, ACADS, ACAN, ACLY, ACO1, ACO2, ACOT9, ACSL3, ACTA2, ACTN3, ACTR3, ADAD1, ADAD2, ADARB1, ADARB2, ADAT1, ADD1, ADD3, ADGRV1, ADISSP, AEN, AFG2A, AFG3L2, AGAP1, AGO1, AGO2, AGO3, AGO4, AHCYL1, AHCYL2, AHNAK, AHNAK2, AIMP1, AK4, ALDH2, ALDH6A1, ALG13, ALKBH1, ALKBH5, AMMECR1, AMN, AMT, ANAPC1, ANG, ANGEL1, ANGEL2, ANKRD17, ANLN, ANP32B, ANXA1, ANXA11, ANXA2, ANXA6, ANXA7, AP1B1, AP2A2, AP2M1, API5, APOL2, ARB2A, ARCN1, ARF5, ARFGEF1, ARGLU1, ARHGDIA, ARHGDIB, ARHGEF1, ARHGEF12, ARMCX2, ARPC1B, ARPC3, ARPC4, ARPP19, ASCC1, ATIC, ATOX1, ATP13A1, ATP5F1A, ATP5F1B, ATP5F1C, ATP5ME, ATP5MF, ATP5PB, ATP5PO, ATP6V0A1, ATP6V1A, ATXN1, ATXN1L, ATXN2L, AUH, AZGP1, BAG3, BCL2L2-PABPN1, BCLAF3, BICC1, BIN1, BLVRB, BMS1, BOLA1, BRIX1, BSG, BTF3L4, BYSL, BZW1, BZW2, C11orf58, C11orf68, C11orf98, C12orf43, C1orf35, C1orf52, C2CD5, C2orf68, C5orf24, C9orf78, CA2, CADM1, CALD1, CALR, CANX, CAPG, CAPN5, CAPRIN1, CAPRIN2, CAPZB, CARS1, CASC3, CAVIN1, CAVIN2, CCDC12, CCDC124, CCDC137, CCDC43, CCDC47, CCDC50, CCDC9, CCNL1, CCNT2, CCT2, CCT3, CCT5, CCT6A, CD2BP2, CDC40, CDC42EP4, CDK11B, CDK12, CDK13, CDKN2AIP, CDV3, CELF2, CELF4, CELF5, CELF6, CENATAC, CEP152, CEP192, CFDP1, CFL1, CHERP, CHGA, CHORDC1, CIRBP, CISD1, CISD2, CKAP4, CKAP5, CKMT1A, CLASP1, CLASP2, CLIC1, CLPX, CLTB, CLTC, CMAS, CMSS1, CNDP2, CNN1, CNN3, CNOT1, CNOT6L, CNP, COBL, COIL, COPA, CORO1B, COX4I1, COX6B1, COXFA4, CPEB2, CPEB3, CPEB4, CPSF1, CPSF2, CPSF3, CPSF6, CPSF7, CPT2, CRYAB, CRYZ, CS, CSE1L, CSTB, CSTF1, CSTF2, CSTF2T, CSTF3, CTIF, CTTN, CTU1, CTU2, CWC15, CWC22, CWF19L2, CYB5B, CYB5R3, CYC1, CYCS, CYFIP1, CYTH2, DAP3, DARS1, DAZAP1, DBR1, DCAF13, DCAF7, DCAKD, DCP2, DCPS, DECR1, DENR, DERL2, DES, DGCR8, DHCR24, DHFR, DIMT1, DIS3, DIS3L, DIS3L2, DKC1, DLD, DMAC2, DNAJA1, DNAJB12, DNAJC13, DNAJC17, DNAJC8, DNAJC9, DND1, DNM2, DNTTIP2, DOCK7, DPPA5, DPYSL2, DRG1, DRG2, DROSHA, DSP, DST, DTD2, DUS2, DUS3L, DUSP11, DUT, DYNC1H1, DYNC1I2, DYNC1LI2, EARS2, EBNA1BP2, ECHS1, ECI1, EDC4, EEF1A1, EEF1A2, EEF1B2, EEF1G, EEFSEC, EFHD2, EFL1, EFTUD2, EHD1, EIF1, EIF1AD, EIF1AX, EIF1B, EIF2A, EIF2B1, EIF2B2, EIF2B3, EIF2B4, EIF2B5, EIF2D, EIF2S1, EIF2S2, EIF2S3, EIF3A, EIF3B, EIF3D, EIF3F, EIF3G, EIF3H, EIF3I, EIF3K, EIF3L, EIF3M, EIF4E3, EIF4ENIF1, EIF4G1, EIF4G3, EIF4H, EIF5, EIF5A, EIF5A2, EIF5B, ELAC1, ELAC2, ELAVL2, ELOF1, EMC1, EMD, ENDOG, ENDOU, ENDOV, ENOX1, EPB41L2, EPHB3, EPRS1, EPS15L1, ERAL1, ERGIC1, ERI2, ERI3, ERN1, ERN2, ERP29, ESF1, ESRP1, ESRP2, ESYT1, ETF1, ETFA, ETFB, EXD1, EXD2, EXO1, EXOG, EXOSC1, EXOSC2, EXOSC3, EXOSC4, EXOSC5, EXOSC6, EXOSC7, EXOSC8, EXOSC9, EZR, FABP5, FADS2, FAM120A, FAM120C, FAM133B, FAM193A, FAM32A, FAM50A, FARS2, FARSA, FARSB, FASTKD2, FASTKD4, FASTKD5, FAU, FBLL1, FBN1, FECH, FIP1L1, FKBP15, FKBP3, FMC1-LUC7L2, FNDC3B, FRG1, FYTTD1, G3BP1, GALNT1, GANAB, GAR1, GARS1, GAS2, GATM, GCLM, GCN1, GDI2, GEMIN4, GEMIN5, GFM1, GFM2, GIGYF1, GIGYF2, GLG1, GLUD1, GNE, GNL2, GNL3, GNL3L, GOLPH3L, GOT2, GPATCH1, GPATCH4, GPHN, GPI, GPKOW, GPS1, GRB7, GRN, GRSF1, GRWD1, GTPBP2, GTPBP4, GUF1, HABP4, HADHA, HADHB, HAPLN1, HAUS6, HBS1L, HDLBP, HEATR1, HEATR6, HECA, HECTD1, HENMT1, HEXIM2, HIBADH, HINT1, HIP1, HMCES, HMMR, HNRNPA3, HNRNPDL, HNRNPF, HNRNPH1, HNRNPH2, HNRNPH3, HNRNPL, HNRNPLL, HNRNPM, HNRNPR, HNRNPUL2, HSD17B10, HSD17B4, HSD17B8, HSDL2, HSPA5, HSPA9, HSPBP1, HSPD1, HSPE1, HSPG2, HSPH1, HTATSF1, HYOU1, IARS1, IARS2, IBA57, IBTK, ICE1, ICE2, IDH1, IDH2, IDH3A, IDO1, IFIT1B, IGF2BP1, IGF2BP2, IGF2BP3, IGF2R, IK, IMMT, IMP3, IMP4, IMPDH2, INTS10, INTS3, INTS7, INTS9, IPO5, IPO7, IQGAP1, IREB2, ISG15, ISG20, ISG20L2, ISY1-RAB43, JAKMIP1, JPT1, JPT2, KARS1, KHDC1, KHDC1L, KHDC3L, KHDC4, KHDRBS1, KHDRBS2, KHDRBS3, KHNYN, KIAA0232, KIAA1217, KIF14, KIF1B, KIF1C, KIF20B, KIF5C, KNOP1, KNSTRN, KPNA2, KPNB1, KRI1, KRR1, KRT76, KRT8, KTN1, L1TD1, LACTB2, LAMP1, LARP1B, LARP4, LARP4B, LARP6, LARP7, LASP1, LCP1, LDB3, LENG8, LGALS1, LGALS3, LIN7C, LLPH, LMAN2, LMF2, LOC102724159, LONP1, LRP1, LRRC47, LRRC59, LSG1, LSM10, LSM11, LSM14B, LSM3, LSM4, LSM5, LSM8, LTV1, LUC7L, LUC7L3, LUZP1, MACF1, MACO1, MAD1L1, MAGEE1, MAGOH, MAK16, MANF, MAP1B, MAP4, MAP4K5, MAPRE1, MARCKS, MARF1, MARS1, MARS2, MAT1A, MAT2A, MATN1, MBNL1, MBNL3, MCAM, MCAT, MCRIP2, MCTS1, MDH2, MDN1, MEPCE, METAP1, METAP2, METTL1, METTL14, METTL16, MEX3A, MEX3B, MEX3C, MFAP1, MFGE8, MICOS13, MIF, MIF4GD, MKI67, MKRN2, MLEC, MMGT1, MOCS3, MOGS, MPG, MPHOSPH6, MRM1, MRM3, MRPL1, MRPL10, MRPL11, MRPL12, MRPL13, MRPL15, MRPL16, MRPL18, MRPL19, MRPL2, MRPL20, MRPL21, MRPL22, MRPL23, MRPL32, MRPL37, MRPL4, MRPL41, MRPL44, MRPL45, MRPL48, MRPL50, MRPL53, MRPL57, MRPL58, MRPL9, MRPS10, MRPS11, MRPS15, MRPS16, MRPS17, MRPS18C, MRPS2, MRPS23, MRPS25, MRPS27, MRPS30, MRPS31, MRPS35, MRPS5, MRPS6, MRPS7, MRPS9, MRRF, MRTO4, MSI1, MSI2, MSN, MSR1, MT1F, MTBP, MTHFD1L, MTHFD2, MTHFSD, MTIF2, MTIF3, MTPAP, MTRES1, MTRF1, MTRF1L, MTRFR, MVK, MYADM, MYBPC3, MYH10, MYH4, MYH6, MYH9, MYL12A, MYL4, MYL6, MYO18A, MYO5A, MYOF, MYOM1, N4BP1, N4BP2, NACA, NAF1, NANOS2, NANOS3, NCBP1, NCBP3, NCEH1, NCKAP1, NCLN, NDC1, NDRG2, NDRG4, NDUFA10, NDUFA12, NDUFA6, NDUFA7, NDUFA9, NDUFS1, NDUFS3, NDUFV3, NEDD4, NELFCD, NELFE, NEMF, NES, NGRN, NHP2, NIP7, NKAP, NMD3, NME1, NMT1, NNT, NOA1, NOB1, NOC3L, NOCT, NOL10, NOL11, NOL12, NOL7, NOL8, NOL9, NOM1, NOMO1, NOP10, NOP14, NOP16, NOP53, NOP56, NOP58, NOP9, NOSIP, NPM3, NSA2, NSFL1C, NSRP1, NT5DC2, NTNG2, NTPCR, NUCLEOLIN, NUDC, NUDT1, NUDT16, NUDT16L1, NUDT21, NUDT4, NUDT5, NUDT7, NUP155, NUP160, NUP205, NUP210, NUP50, NUP54, NUP85, NUP88, NUP93, NUSAP1, NVL, NXF1, NXF3, OAS1, OAS2, OAS3, OASL, OBSCN, OBSL1, OCIAD1, ODF2, OGDH, OLA1, OOEP, OR11H1, OR12D2, OR12D3, OR13C4, OR13C9, OR1B1, OR1E2, OR1I1, OR1J1, OR1L4, OR1S1, OR2AG1, OR2B6, OR2L8, OR2T11, OR4C16, OR4D1, OR51F1, OR52R1, OR5D13, OR5L1, OR7A10, OR7C2, OR8B3, OR8B4, OR8D2, OR8K3, OR8S1, OR8U3, ORC3, OTUD4, OXCT1, P4HB, PABPC1, PABPC1L, PABPC4, PABPC4L, PABPC5, PABPN1L, PACSIN2, PAFAH1B1, PAIP1, PAIP2, PAIP2B, PAK1IP1, PAN2, PAN3, PAPOLA, PAPOLB, PAPOLG, PARN, PATL1, PATL2, PCED1B, PCF11, PCID2, PCLAF, PCNP, PCP4, PDAP1, PDCD11, PDCD4, PDCD6, PDCD6IP, PDE12, PDIA3, PDIA4, PDIA6, PDK3, PDLIM3, PDXDC1, PEBP1, PECAM1, PELO, PELP1, PGRMC2, PHAX, PHGDH, PICALM, PIGS, PITPNA, PITRM1, PIWIL1, PIWIL2, PIWIL4, PKM, PKP1, PKP2, PLD6, PLEC, PNISR, PNKP, PNLDC1, PNN, PNO1, PNPT1, POGLUT1, POLDIP3, POLL, POLR1A, POLR1E, POLR1F, POLR2E, POLR2G, POLR2J, POLR3H, POLRMT, POP1, POP4, POP5, PPAN, PPFIBP1, PPIA, PPIC, PPID, PPIE, PPIG, PPIL4, PPP1R8, PPP1R9B, PPWD1, PRC1, PRCC, PRDX1, PRDX4, PRDX6, PRKCSH, PRKRA, PRKRIP1, PRORP, PRP4K, PRPF19, PRPF3, PRPF38A, PRPF38B, PRPF4, PRPF40A, PRR3, PRRC2A, PRRC2C, PRSS1, PSAP, PSMA5, PSMD4, PSTK, PTBP1, PTBP2, PTBP3, PTCD1, PTCD2, PTCD3, PTDSS1, PTGES3, PTMS, PTRH2, PUF60, PUM1, PUM2, PUM3, PUS1, PUS10, PUS3, PUS7, PUS7L, PUSL1, PWP1, PYCR2, PYGB, PYGM, PYM1, QARS1, QKI, R3HCC1L, R3HDM1, R3HDM2, RAB11A, RAB2B, RAB6A, RAB7A, RACK1, RAD21, RAD51AP1, RAE1, RALYL, RAMAC, RAN, RANBP1, RANBP10, RANGAP1, RAP1GAP2, RARS1, RAVER1, RAVER2, RBBP6, RBFOX1, RBFOX3, RBM11, RBM12, RBM12B, RBM15, RBM15B, RBM17, RBM18, RBM19, RBM20, RBM22, RBM24, RBM25, RBM26, RBM27, RBM28, RBM3, RBM33, RBM34, RBM38, RBM39, RBM4, RBM41, RBM42, RBM43, RBM44, RBM45, RBM46, RBM47, RBM4B, RBM8A, RBMS1, RBMS2, RBMS3, RBMX, RBMX2, RBMXL2, RBMY1B, RBPMS2, RCC1L, RCC2, RDM1, RDX, RER1, REXO2, REXO5, RFC3, RFTN1, RIDA, RIOK3, RNASE1, RNASE12, RNASE4, RNASE6, RNASE9, RNASEH1, RNASEH2A, RNASEH2B, RNASEK, RNASEL, RNASET2, RNF213, RNF214, RNMT, RNPC3, RNPEP, RNPS1, RPF1, RPF2, RPL10, RPL10A, RPL10L, RPL11, RPL12, RPL13, RPL13A, RPL14, RPL15, RPL17-C18orf32, RPL18, RPL18A, RPL19, RPL21, RPL22, RPL22L1, RPL23, RPL26, RPL27, RPL28, RPL3, RPL30, RPL31, RPL32, RPL34, RPL35, RPL36, RPL36A, RPL37, RPL37A, RPL38, RPL4, RPL5, RPL6, RPL7A, RPL8, RPLP0, RPLP2, RPN1, RPN2, RPP14, RPP21, RPP30, RPP38, RPP40, RPRD1B, RPRD2, RPS10, RPS11, RPS12, RPS13, RPS14, RPS15, RPS15A, RPS17, RPS18, RPS19, RPS2, RPS20, RPS21, RPS23, RPS24, RPS25, RPS26, RPS28, RPS5, RPS7, RPS8, RPS9, RPSA, RPUSD1, RPUSD2, RPUSD3, RPUSD4, RRBP1, RRP1, RRP12, RRP15, RRP36, RRP7A, RRP9, RRS1, RSL1D1, RSL24D1, RSRC2, RTCA, RTCB, RTN4, RTP4, S100A11, SAMD4A, SAMHD1, SARS1, SARS2, SART1, SBDS, SCAF1, SCAF11, SCAF4, SCAF8, SCFD1, SCP2, SCYL1, SDAD1, SDC4, SDE2, SDHA, SDHC, SEC22B, SEC24C, SEC31A, SEC61A1, SEC61B, SEC62, SEC63, SECISBP2, SECISBP2L, SEPSECS, SEPTIN11, SERBP1, SERPINB5, SERPINB8, SERPINH1, SF3A1, SF3A2, SF3A3, SF3B2, SF3B4, SF3B5, SF3B6, SFI1, SFN, SFSWAP, SH3BGRL, SH3KBP1, SHFL, SHMT1, SHMT2, SHOC2, SIDT1, SIDT2, SINHCAF, SLC25A11, SLC25A20, SLC25A3, SLC27A4, SLC2A3, SLC3A2, SLC4A1AP, SLC4A2, SLC75A1, SLFN14, SLIRP, SLPI, SLTM, SLU7, SLX9, SMCHD1, SMG1, SMG5, SMG7, SMOC1, SMU1, SNCG, SNIP1, SNRNP35, SNRNP70, SNRPA, SNRPA1, SNRPB2, SNRPC, SNTB1, SNU13, SNUPN, SOD1, SORL1, SPAG7, SPAG9, SPATS2, SPATS2L, SPCS2, SPECC1L, SPOUT1, SPTAN1, SPTBN1, SRBD1, SREK1, SRFBP1, SRP14, SRP19, SRP54, SRP68, SRP72, SRP9, SRPK1, SRPK2, SRPRA, SRRM1, SRRM2, SRRM3, SRRM4, SRRT, SRSF1, SRSF10, SRSF11, SRSF12, SRSF3, SRSF4, SRSF5, SRSF6, SRSF7, SRSF9, SSBP1, SSR1, SSU72, ST13, STAP1, STAU1, STAU2, STIP1, STOML2, STRAP, STRBP, STXBP5, SUCLG1, SUGP1, SUGP2, SUN1, SURF2, SURF6, SWAP70, SWT1, SYF2, SYNCRIP, SYNPO, SYNPO2, TACO1, TAGLN, TAGLN2, TARBP1, TARBP2, TARS1, TARS2, TATDN2, TBCA, TBL2, TBL3, TCEAL5, TCOF1, TEFM, TELO2, TENT4B, TENT5C, TEX10, TEX19, TEX2, TFIP11, TGM2, THOC1, THOC2, THOC3, THOC5, THOC6, THOC7, THOP1, THUMPD1, THUMPD2, THUMPD3, TIA1, TIAL1, TIMM8B, TIMM9, TJP1, TJP2, TKT, TLR7, TLR8, TMA16, TMA7, TMCO1, TMED10, TMED9, TMEM167A, TMEM209, TMEM214, TMX2, TNPO1, TNPO2, TNPO3, TNRC6B, TNRC6C, TNS1, TOGARAM1, TOP2A, TOP3B, TOR1AIP1, TPD52L2, TPI1, TPM1, TPPP, TPPP3, TPRN, TPT1, TPX2, TRA2A, TRA2B, TRAP1, TRIM2, TRIR, TRMO, TRMT10A, TRMT10B, TRMT10C, TRMT2A, TRMU, TRNAU1AP, TRNT1, TRUB1, TRUB2, TSEN15, TSEN2, TSEN34, TSEN54, TSFM, TSLIG3A, TSLIG3B, TSN, TSNAX, TSR1, TST, TTC3, TUBA1B, TUBA1C, TUBA3D, TUBB, TUBB4B, TUBG1, TUFM, TUT1, TWF1, TWF2, TXLNA, TXN, TXNL1, TYMS, TYW5, U2AF1, U2AF1L4, U2AF2, U2SURP, UBAP2, UBAP2L, UBE2D1, UBL4A, UBXN8, UHMK1, UMPS, UNC45B, UNC50, UNK, UNKL, UPF2, UPF3A, UPF3B, UQCRC1, UQCRC2, URB1, URB2, USB1, USO1, USP10, USP14, USP24, USP36, USP42, USP5, USP54, USP9X, UTP11, UTP14A, UTP15, UTP18, UTP20, UTP23, UTP25, UTP4, UTP6, VAPA, VAPB, VARS1, VCL, VCP, VIM, VIRMA, VMA22, VPS11, VPS35, VPS4B, VPS52, VWA5A, WAPL, WASHC5, WBP11, WDR1, WDR3, WDR36, WDR46, WDR74, WDR75, WDR83, WRAP53, XAB2, XPNPEP3, XPO1, XPO5, XPOT, XRN1, XTBD1, YARS1, YARS2, YBEY, YES1, YME1L1, YRDC, YTHDC1, YTHDF1, YTHDF2, YTHDF3, ZC3H11D
